Paper: PMC6013553
Gene lists read by software from the paper's tables and supplementary files (Rummagene). Names were converted to human gene symbols, whatever the organism studied; row order is not kept.

Column: fnmol-11-00208.nxml--Gene
Caption: et al., 2004. Since the inception of the next-generation sequencing era, an additional four, CHD**1**  Neurodevelopmental disorders associated with germline pathogenic variants in CHD proteinsCHD1CHD2/15q26.1 microdeletionCHD4CHD7CHD8
Genes (5): CHD1, CHD2, CHD4, CHD7, CHD8
